Source: Rummagene, which extracts columns of genes from supplementary tables. Genes are given as human symbols even where the study used another organism, and not in the table's order.

Genes (91): ATF4, SDHB, CYP2C8, ZWINT, CMKLR2, C1QA, ABI2, AQP9, SLC38A4, ICAM3, MRPS30, AURKB, RRS1, UBE2C, F2, BBS2, PCK1, RPS19, SRSF7, EIF3D, MRPL30, GNL2, CNKSR1, KIF23, ABCA6, TTR, KRT16, SUZ12, RPL28, UGT2B4, CYP3A7, GJB1, RPL11, PSRC1, RAD51C, S100A7, PPP4C, ACMSD, TNFRSF1B, WDR12, EIF3G, NUP93, SMU1, UGT2B7, TYROBP, RPL23, RPS3, SLBP, IFNA5, PAH, CYP4A11, CDC20, TTK, RAD54L, RPL34, CCNE2, HRG, FOXM1, SEC61G, HAT1, NAT2, RPS13, HMGB2, FGL1, NOP53, C8A, CDKN3, MCM6, ILF3, KCNK1, MYL9, GSTA3, TFAM, UBFD1, CCNB1, PCNA, RPL29, RUVBL1, SPP2, C4BPA, TK1, CYP51A1, DKK2, DNAAF8, MCRS1, FGB, CPB2, RPS7, HOMER3, SERPINC1, KIF4A
Column: pcbi.0020049.sd001.txt--ENSG00000161981
Caption: exist in the sets of co-regulated genes with the 97 positive cases above (see **Dataset S1**)  The 97 Gene Groups in CISRED with More Significant TF-Map AlignmentsThis file lists the 97 genes for which the score of the coreg(x) alignments was significantly higher than that of alignments at a significance level of p = 0.01. Each line contains the following fields: (1) the ENSEMBL gene identifier; (2) the number of CISRED genes co-regulated with this gene; (3) the average score of the coreg(x) TF-map alignments; (4) the number of CISRED genes that are not co-regulated with this gene; (5) the average score of the TF-map alignments; (6) the ratio between the average score of the coreg(x) alignments and the average score of the alignments; (7) the significance level p according to the Wilcoxon test. (6 KB TXT)  Click here for additional data file

Paper: PMC1464811
